Paper: PMC12311052
Source: Rummagene, which extracts columns of genes from supplementary tables. Genes are given as human symbols even where the study used another organism, and not in the table's order.

Column: 41598_2025_Article_11696.nxml-Table_2-Gene_ID
Genes (42): MRPS17 RSAD1 CAT MSTO1 MIPEP MTHFD2 MCCC2 BPHL LPIN1 SUCLG2 NARS2 AREL1 ATAD3B ADCK1 SLC25A16 MAP3K5 CCT7 SIAH3 CLUH TXNDC12 CBFA2T3 FHIT MGST1 SFXN5 PRXL2A SLC25A41 ACAD11 GSR HK1 CLYBL SLC25A26 MTPAP RAB11FIP5 ACAA1 PCBD2 HK2 MTHFD1L MRPS35 SPTLC2 VPS13C OXNAD1 NDUFAF6

Column: 41598_2025_Article_11696.nxml-Table_2-Ensemble_ID
Genes (41): TXNDC12 SLC25A26 SPTLC2 CAT MTHFD1L ATAD3B MTHFD2 PRXL2A NARS2 MIPEP SLC25A41 SUCLG2 RAB11FIP5 RSAD1 PCBD2 MCCC2 MTPAP LPIN1 ADCK1 MSTO1 SFXN5 MGST1 SLC25A16 ACAA1 BPHL AREL1 CLYBL OXNAD1 MRPS35 HK1 VPS13C FHIT ACAD11 MAP3K5 CLUH HK2 CCT7 CBFA2T3 GSR NDUFAF6 SIAH3

Column: 41598_2025_11696_MOESM1_ESM.docx-4-Gene_name; 41598_2025_11696_MOESM1_ESM.docx-4-Ensembl_ID
Genes (25): ZNG1B CASD1 FREM1 PIGX ACER3 RIPOR2 BTBD16 GPR176 ATP6V1B2 NEK11 KLK7 RYK GRAMD1B HIVEP1 IQSEC1 FAM107B PHACTR3 MYRIP AP1G1 CAMTA1 DOCK9 ATP2C1 LTBP2 SIAH3 EXTL3

Column: 41598_2025_11696_MOESM1_ESM.docx-5-Gene_name; 41598_2025_11696_MOESM1_ESM.docx-5-Ensembl_ID
Genes (85): RSAD1 CNTLN CACNA1C SCAI EPHB1 ATAD3B SLC8A1 CDH26 PCDH15 ANKRD30A FBXL13 GALNTL6 SFXN5 CFAP299 KANSL1 NDUFAF6 SLC38A9 ZDHHC1 CCDC171 C2orf80 CTDSP2 MCC ADCY8 SLC4A10 MTHFD2 DTNA GPM6A ZNF33A ATP2C1 TSC2 PLEKHH2 CTNND2 LPP UTRN TOP2B NAALADL2 PCP4L1 PSG9 GSR DNAH12 TBC1D5 RAD51B MSTO1 SLC4A5 CELF2 INVS WWOX TRPC4AP KRABD5 GLI2 EXOC6B MINDY3 CNBD2 CPQ DLG2 PIP4K2A SLC9A9 MAPK6 THADA FHIT NEGR1 SDK1 FAM13C COL6A6 PDZRN4 PSD4 TRDN DOCK8 DNAH7 PHACTR3 FBN1 RAB11FIP5 ARB2A AUTS2 ADH6 KCTD19 RBM39 CRHR1 AHI1 SPTLC2 MAGI1 ADH1A PDE7B ZNF248 TPRG1

Column: 41598_2025_11696_MOESM1_ESM.docx-6-Gene_name
Genes (93): IQCJ-SCHIP1 CYRIB NAALADL2 CCDC43 UTRN MB21D2 SGPP2 CFAP299 TMTC2 NTN4 GRID1 SGCZ PSMG4 NEK11 ULK4 CCDC171 WWOX GLI2 FER1L6 KANSL1 MACROD2 DNAJC13 TRIM44 ZNF385D DAB1 AVIL KCNAB1 WDR59 AGBL1 ARB2A CRHR1 RASGEF1A MLPH RGS7 MYRIP DTNA TSHZ2 KCNH8 PDE4D GTF2IRD1 SKAP1 KAT6B EGFR MAB21L3 GABRB3 TBC1D5 ELAVL2 PAK1 GMDS CASQ2 EXOC6B FGFR2 PDE7B DLGAP1 CCNY PCDH15 RAB3B L3MBTL4 TPRG1 RBFOX1 CSMD1 LHFPL3 CTNND2 MEGF11 CMSS1 TAF4B SNTG2 GPR158 MAP7 FHIT SEPTIN9 FILIP1L PCBD2 SNX29 CPQ SAE1 ADCY8 LPP SDK1 FBXL7 RFX2 LAMA1 CTDSP2 PDZD2 SORCS3 DLG2 CHL1 SFXN5 NEDD9 FRMD4A WDR25 TSC2 RAD51B

Column: 41598_2025_11696_MOESM1_ESM.docx-6-Ensembl_ID
Genes (91): KANSL1 PCDH15 MAP7 FHIT FILIP1L CFAP299 UTRN AVIL MYRIP PSMG4 SNTG2 SGPP2 TBC1D5 NEK11 DAB1 ELAVL2 SORCS3 LPP MACROD2 CPQ WDR59 DNAJC13 MLPH TSC2 CSMD1 CHL1 FGFR2 CCDC171 KAT6B MEGF11 ULK4 RAD51B GMDS CYRIB RASGEF1A LAMA1 MB21D2 RBFOX1 CTDSP2 LHFPL3 TPRG1 SEPTIN9 CRHR1 PDZD2 CASQ2 TMTC2 WDR25 KCNAB1 DLG2 L3MBTL4 MAB21L3 GRID1 SKAP1 EGFR CCNY PDE7B NAALADL2 KCNH8 RAB3B DTNA SNX29 CCDC43 DLGAP1 GABRB3 FER1L6 FBXL7 RFX2 RGS7 PCBD2 TSHZ2 CTNND2 ARB2A PAK1 ADCY8 PDE4D NTN4 ZNF385D GLI2 SFXN5 FRMD4A SDK1 GPR158 SGCZ EXOC6B SAE1 GTF2IRD1 CMSS1 NEDD9 WWOX TRIM44 TAF4B

Column: 41598_2025_11696_MOESM2_ESM.xlsx-Hoja1-Unnamed_8
Genes (644): CPNE4 SLC15A5 CFAP299 ACER3 ADH1A CHRNA7 NEGR1 MANSC4 CTDSP2 PAK1 GLI2 MARVELD2 PIGN CCT7 PCDH9 PTK2B CALN1 MAP7 KIF26B RFX2 OSBPL2 ITGA9 GLB1 WRN RAI14 CINP PEX5L IGSF3 PHACTR3 RASSF4 PRICKLE1 MLPH TMEM108 TMTC2 ZNF621 FGD4 TJP1 PEG10 BPHL MAB21L3 OXNAD1 ADAMTS18 ZFP36L2 TSHZ2 CNTLN ST6GAL1 SAMSN1 SLC2A10 RBPMS VPS13C TLR3 COL6A6 NPHP3 BICD1 NANOS2 MEGF11 KRABD5 ZNF33B TMEM92 EGR2 RELB ATE1 CNOT2 TMTC1 CAT KDM4C NHLH1 TENM4 WWOX FAT4 DYDC2 TACC2 GPRC5A ZNG1B PLAGL1 SPATA13 MAGI1 GAREM1 ZNF285 PDE7B LAMA1 VEPH1 EAF1 ITGA3 PKP2 MCCC2 UBAC2 CTNNB1 CYRIB YLPM1 CLNS1A ELFN2 LIPM APOBEC3G NAV2 MTCL2 SCAI EML5 PRDM7 SLC23A2 SLC25A16 PSMB10 FSTL4 VAT1L CLYBL PPP1R3B ATXN7L1 MYT1L BRD10 BAZ2A EIF1B NALF1 BTF3L4 ABI3 FAR2 SLCO2A1 GALNTL6 RBMS1 DDX11 EXOC6B TAT RIPOR2 GDAP1L1 GSR RYK KLK12 KCTD19 ADCY8 HYDIN TG ERC2 TCF7L1 SLC4A10 SLC18A1 SPSB3 L3MBTL4 PRKN MYRIP RET MCOLN2 CNBD2 TPRG1 INSR AP1G1 TPO CCNY DNAH17 PALD1 RBFOX3 DEF8 CDH11 RSAD1 STAU2 TPRA1 TBC1D5 TRPC4AP NEDD9 VPS53 CLASP2 C1QL1 GDPD4 ZC3H4 NUP85 STYXL2 CPAMD8 GRAMD1B PIEZO1 UTRN PTGES3 TRIM71 NEK11 NAALADL2 CASQ2 INTS9 GRIN2B CSMD1 MIPEP RIPK1 CTNNA2 RFTN1 GTF2IRD1 NARS2 EFTUD2 ELAVL2 RGS7 ARHGEF3 ACAD11 STXBP4 CPA2 CDH4 KBTBD8 ARHGAP35 CCSER2 EPHB1 BOC STX18 YAF2 SUDS3 DROSHA CNTNAP4 GXYLT1 POLR2F PCBD2 ITPR2 SYN3 SLC24A3 FAM184A RIC1 AAMDC KLK7 CAMK1D CDK10 FARSB KCNH8 MIER3 FGF5 ETS1 MAPKBP1 PRXL2A SKAP1 GALNS DDX4 MGST1 VOPP1 GREB1 INTS4 GOLGA8R SCN11A CSRNP3 TOP2B LRP6 SLC25A26 SLC22A13 EGFR DAB1 FER1L6 GNA15 FREM1 CUL2 CCDC73 SLC8A1 PDS5A GPR158 SYN2 PARD3 FILIP1L USP6NL CLUH RARB TLK2 PLXNA4 CACNA1A ATP9B ERN2 SASH1 RHBDD1 SKIC8 ADGRA3 LBR HK2 RBFOX1 FGD5 SCN10A MSTO1 GSE1 BORCS5 CBFA2T3 AREL1 CPA3 DCTN1 PSD4 GLG1 ANKRD30A RELN STRN4 SEMA4F C1orf159 RMI2 KAT6B ZNF180 CA10 DOCK8 FKRP GAB2 SLA PAMR1 FRMD1 MFSD1 CPNE8 LTBP2 FHIT FYB2 PRKCE CEP72 UBA5 PARP4 HIVEP1 PCP4L1 MINDY3 SORCS3 SLC29A3 IQCM PSMD7 GPM6A DHX34 MGLL DLG2 JPT2 CR1L ARB2A SUCLG2 PPP3CC RASGEF1A GNGT1 CCDC43 BMAL2 SMIM28 ARRB1 DNAJC13 SLCO1B1 EME2 NALCN TCEANC2 ADCK1 SNRPN RSF1 PHACTR2 AVIL RAB11FIP5 DNAAF11 RAP1GAP2 RAB3B LRMDA FAM53A MTREX FMN2 CAMTA1 MB21D2 SNX29 PRDM10 GALNT17 METTL6 FAM13C THADA SYMPK TRIM13 FAM171A1 ASB10 SNTG2 CLPTM1 ARFGEF3 SPICE1 KCNRG LRP1B HTRA1 KCTD14 TRAK1 CASD1 DNAH7 PABPN1L SLAMF7 PDCD6IP ATAD3B ZFPM1 PDZD2 BCL2L14 SGCZ SLMAP LPIN1 MTPAP TMC1 KCNAB1 MYO1E NSUN5 ANKRD54 CDC16 EPS8 TELO2 DLGAP1 DLEC1 KSR2 PDE4D ADGRL3 FAT1 COPG2 PLEKHA1 DNAI4 PPP1R9A SH3GL2 ULK4 ATP6V1B2 LINC02210-CRHR1 NTN4 PRKG1 AP1M1 ADH6 GOLT1B ZNF33A GRIN2A LIPK CACNA1G PSMG4 PAX8 DTNA TMEM61 DDX21 TAC4 MEIOC STMN4 RSPH10B ZUP1 FBN1 C2orf80 AP3S1 NHLRC2 STK24 TYW1 GOLGA4 ANKLE2 ZC3H18 POTEC VSTM2A PSPH EFNB2 REST MRPS35 IYD GABRB3 WDR59 IFT140 GMDS PRCP IL22RA2 UBE2E2 FBXL13 SDK1 CHL1 DBNDD1 KCTD21 TMEM51 LRP2 TPGS2 GRIP1 MYLK4 SIAH3 DLC1 SHLD2 MPP3 ENTPD3 DPP10 PLEKHG1 SHROOM3 CFAP44 TIGAR LPP ZNF365 TCF25 NXPH1 VPS37A CTNND2 KIF5C SEPTIN9 KANSL1 SORBS2 PSG9 CDO1 LDLRAD1 WDR37 ARHGAP32 SEPTIN10 MAP3K5 EXTL3 SRRM4 AUTS2 TATDN1 VANGL1 IQSEC1 ZNF713 EEF1E1 ASB4 DLX3 ABCC8 WDR25 TRAPPC6A ARHGEF39 HECA POU6F2 RPL14 PIGX GTF3C4 ATG2B SFXN5 PDZRN4 PLBD1 KCNT2 ATP2C1 CCDC171 PRRG4 PLCL2 ANO6 ELF5 ERCC2 ARMC8 NECTIN2 NDUFAF6 ZDHHC1 TOX TXNDC12 GSKIP FRMD4A SPTLC2 GEMIN5 COL4A4 LHFPL3 SNURF CRISPLD2 MCC HK1 KIAA1217 RSPH6A HAAO RAB5A FAM114A2 GATA5 RNF144A WWC2 TSC2 SLC2A13 ZIC1 MPZL1 LEKR1 MTHFD1L FGFR2 MAP3K14 DNAH14 BCLAF1 ADAMTS19 FXR1 TAF4 TXLNB CELF2 MAGI2 MACROD2 DCLK1 TUSC3 TANGO6 NCLN VSIG10 ZNF735 CACNA1C ABTB3 ZNF248 KCNQ3 PXDN SAE1 NUP205 MTSS1 MTDH TAFA1 AMPH GRIP2 COLQ DNAH12 SS18L1 ABCC3 GRAMD1C DOCK9 STK11IP MARK4 SH3RF3 SRGAP3 APOBEC3D SEM1 POLK DNAH11 SGPP2 FBXL7 RBBP8NL PLEKHH2 ACAA1 CHST15 ORC5 GPA33 ZNF385D ZC2HC1B CRHR1 PAX7 ANXA13 SLC4A5 GPR176 ITGA8 TAF4B TXNL4B NSMCE2 GSG1L MAPK6 PPFIBP1 TOPBP1 RBM39 JRKL CPQ ACP3 SLC9A9 PCDH15 AFDN FAM107B HMBOX1 TRDN GRID1 TRIM44 PLSCR4 SLC25A41 LONRF1 TAOK3 CMSS1 GIGYF2 NLGN1 REPS1 AHI1 C10orf71 KCNQ1 SLC36A2 VKORC1L1 BTBD16 INVS MTNR1A POU2F1 CPXM2 ZNF736 MTMR7 M1AP MTHFD2 SORCS2 SLC38A9 CDH26 FA2H RAD51B SEPTIN14 CCDC8 ERMP1 PIP4K2A PLXDC2 HNRNPM HIVEP2

Column: 41598_2025_11696_MOESM2_ESM.xlsx-Hoja1-Unnamed_9
Genes (649): CLASP2 EGFR FREM1 ZNG1B SYMPK GEMIN5 SNX29 NTN4 NEDD9 CPQ DOCK9 COL6A6 GNGT1 ZNF248 POTEC TRIM13 CDC16 GOLGA4 GATA5 ACP3 IFT140 GLI2 FGFR2 LBR GSG1L KCNQ3 TSHZ2 SLC9A9 DLX3 SLAMF7 PRRG4 ZC2HC1B SCN10A ATP9B SLC8A1 PRKN UBA5 DROSHA SLC38A9 RET BPHL ADAMTS19 RELN GRID1 GOLT1B APOBEC3D FILIP1L BOC KCNT2 ARMC8 RIPK1 GOLGA8R ADGRA3 STMN4 MAP3K14 ELF5 DYDC2 UTRN NHLH1 MCOLN2 GPR176 BTF3L4 TIGAR SLC25A16 CDH11 IL22RA2 DDX4 ACAD11 SASH1 LEKR1 HNRNPM CCDC8 ADCK1 MTCL2 GTF3C4 TRDN GLG1 PXDN TPRG1 PDCD6IP ZNF736 SIAH3 STAU2 LRP1B HYDIN FAM13C SPTLC2 SLC24A3 VANGL1 PIGX FAT4 TAOK3 DNAH14 MTREX FRMD4A TXLNB SPATA13 CSRNP3 REPS1 RBPMS PTGES3 RELB SLC2A10 REST PLAGL1 GALNTL6 GMDS CNTLN MTHFD2 DNAH7 VSIG10 SEPTIN9 NAV2 VSTM2A FA2H LRP6 ZFPM1 GREB1 CLNS1A GRIN2A CCNY GAB2 SAE1 OSBPL2 PRDM7 KCNQ1 MAPKBP1 ENTPD3 ARHGAP32 NANOS2 DNAH17 RGS7 FAR2 EME2 FBXL7 PTK2B MYT1L DRC11L RAP1GAP2 METTL6 MYLK4 ADH1A AGBL1 NSUN5 MACROD2 TJP1 STX18 TRAK1 ITGA9 MTNR1A GDAP1L1 COLQ FAM107B TCF7L1 SCN11A KCTD21 C1QL1 ZNF385D CPNE8 AP1G1 MFSD1 DBNDD1 TRPC4AP TATDN1 ITGA3 STRN4 IQSEC1 RAB3B SEPTIN10 ARFGEF3 ANKRD54 FAT1 MAB21L3 ADGRL3 AAMDC ADCY8 ERCC2 DOCK8 CEACAM20 KCNAB1 ZNF180 SLA CRISPLD2 NPHP3 INVS CDH26 SLC23A2 COL4A4 GAREM1 CTNNA2 MIPEP LRMDA TENM4 MTMR7 VPS13C DDX11 TOP2B UBAC2 NXPH1 MAGI1 SNTG2 CPAMD8 ABCC8 NAALADL2 PEG10 FAM114A2 VAT1L ATG2B GPR75-ASB3 TRIM44 COPG2 KAT6B SLC15A5 PCP4L1 YAF2 SLMAP ZNF621 PIEZO1 ORC5 MCC KDM4C CFAP299 DTNA PABPN1L CDO1 BAZ2A FRMD1 PAX8 MIER3 ERC2 SYN2 CTNND2 M1AP PCBD2 RBFOX3 GPM6A DUSP14 INTS4 AVIL WDR37 DNAJC13 TYW1B DDX21 ABCC3 MB21D2 ADAMTS18 FGD4 RASGEF1A GPRC5A PLCL2 FHIT STK11IP CHL1 PLEKHA1 HIVEP2 ELAVL2 MCCC2 PSMB10 LIPM IQCJ-SCHIP1 ELFN2 SH3RF3 FMN2 PSMD7 PDZD2 LRP2 PIP4K2A RASSF4 CNOT2 PSMG4 ATE1 HECA MTSS1 DCTN1 CASQ2 NALCN AATF PRCP ASB4 RYK AMPH NALF1 SFXN5 ANO6 EGR2 VKORC1L1 TAC4 TPO NUP205 BORCS5 MGST1 GNA15 GDPD4 NDUFAF6 SNRPN KRABD5 LAMA1 EXOC6B CR1L CNTNAP4 CNBD2 IGSF3 LDLRAD1 PHACTR3 RSAD1 TXNL4B HIVEP1 NARS2 UBE2E2 ATXN7L1 PPP1R3B USP6NL MYO1E SLC25A41 CCSER2 CDH4 C1orf159 CCDC43 MPP3 ERN2 ZNF33B GRIP1 ACAA1 CPA2 CA10 PKP2 GRAMD1C MANSC4 ARHGEF39 MRPS17 SEMA4F MGLL TCEANC2 TOX PAMR1 RMI2 KIF26B PDE7B DEF8 ARHGEF3 DLC1 EEF1E1 DNAH12 PDE4D AHI1 NHLRC2 DLEC1 STXBP4 ZNF365 SNURF RPL14 FYB2 CUL2 FGF5 GSKIP EAF1 TANGO6 MPZL1 GTF2IRD1 SLCO2A1 FBXL13 PIGN KLK7 RARB CAT DAB1 NSMCE2 DNAAF11 SS18L1 L3MBTL4 ERMP1 SKIC8 LIPK ULK4 RNF144A AP3S1 CPNE4 RBMS1 SKAP1 EML5 TG MEIOC TMEM51 RIPOR2 EPS8 FKRP INTS9 TUSC3 CTNNB1 WWOX ASB10 FGD5 TYW1 ABI3 FBN1 TMTC1 MAP3K5 ZNF285 NEGR1 PLXNA4 TRAPPC6A ATP2C1 ABTB3 GLB1 KIF5C PDZRN4 SLCO1B1 SLC25A26 SHROOM3 CHST15 PPP3CC FXR1 SGCZ DLGAP1 CEP72 CHRNA7 RFTN1 FAM184A PRDM10 LHFPL3 MINDY3 ZC3H4 TOPBP1 RSPH10B PEX5L RAD51B MRPS35 ZC3H18 RHBDD1 PCDH9 C2orf80 OXNAD1 SORCS3 PARP4 TXNDC12 NCLN AP1M1 RAB5A HTRA1 GPR158 LPIN1 TLR3 RIC1 ANKRD30A CCT7 GRIN2B TCF25 KBTBD8 SGPP2 GXYLT1 TSC2 CMSS1 SLC36A2 CCDC73 GALNT17 DPP10 DHX34 PSG9 AREL1 PRXL2A VOPP1 CYRIB MTPAP GRIP2 CINP LPP RBBP8NL MEGF11 POU6F2 TMTC2 ZFP36L2 SLC2A13 BRD10 ARB2A THADA GRAMD1B TMEM61 WWC2 KANSL1 CPA3 TMEM108 RSPH6A GALNS MSTO1 PDS5A LTBP2 CTDSP2 GSE1 SORCS2 SPICE1 PRKG1 POLK EFTUD2 TLK2 CAMTA1 ANXA13 PLBD1 TBC1D5 MARVELD2 CPXM2 YLPM1 GPA33 APOBEC3G ST6GAL1 TMEM92 ARRB1 MAPK6 ANKLE2 BTBD16 RFX2 SUCLG2 PALD1 EIF1B CFAP44 SHLD2 ADH6 WDR59 STK24 HK2 CLUH JRKL RBFOX1 TAF4 MYRIP CACNA1G BCLAF1 NECTIN2 BICD1 SH3GL2 SLC22A13 WDR25 HNF1B LONRF1 PARD3 SPSB3 SCAI KIAA1217 PPFIBP1 CBFA2T3 SLC4A10 SLC4A5 TAFA1 FAM53A AUTS2 DNAH11 CELF2 FSTL4 DCLK1 PRICKLE1 GIGYF2 PCDH15 RBM39 KCNH8 GABRB3 ZUP1 HMBOX1 PAX7 TACC2 NUP85 BCL2L14 PSD4 CALN1 ZNF229 EFNB2 SRRM4 FER1L6 PLEKHG1 PPP1R9A CCDC171 HK1 SLC29A3 AFDN PRKCE ITPR2 CSMD1 INSR TRIM71 MTDH PLEKHH2 CLYBL CRHR1 ITGA8 TAT ARHGAP35 SAMSN1 SORBS2 ZNF713 KCNRG MTHFD1L KLK12 HAAO TELO2 KSR2 NEK11 SDK1 POU2F1 NLGN1 RSF1 ZNF33A CASD1 MLPH VEPH1 CLPTM1 VPS53 CDK10 IYD POLR2F BMAL2 ACER3 TPRA1 SEPTIN14 ETS1 MAGI2 KCTD19 TAF4B TPGS2 ATP6V1B2 ZIC1 KCTD14 PAK1 RAI14 DNAI4 EXTL3 CAMK1D FAM171A1 ATAD3B PSPH RAB11FIP5 CACNA1C SLC18A1 PHACTR2 FARSB DEFB109B SYN3 SUDS3 TMC1 WRN ZDHHC1 MARK4 MAP7 EPHB1 SRGAP3 C10orf71 VPS37A CACNA1A GSR PLXDC2 PLSCR4 DLG2
